Paper: PMC8705350
Gene lists read by software from the paper's tables and supplementary files (Rummagene). Names were converted to human gene symbols, whatever the organism studied; row order is not kept.

Column: metabolites-11-00842.nxml--Gene
Caption: of the correlated proteins along with their statistical significance and fc is provided in **Table 1**  List of correlated proteins with significance and fold changeTHBS1C3F2C4BPAITIH2ECM1HPTFHFEC1SC8GAPOHF5CPN2KNG1
Genes (15): HFE CPN2 APOH F5 THBS1 C4BPA C1S ITIH2 KNG1 F2 ECM1 C3 C8G TF HP
